Paper: PMC12131400
Gene lists read by software from the paper's tables and supplementary files (Rummagene). Names were converted to human gene symbols, whatever the organism studied; row order is not kept.

Column: 12951_2025_3467_MOESM1_ESM.docx-3-2_Day
Genes (34): COL6A3 TLR9 CD247 MAP2K6 MAPK13 TLR2 MEF2C CD3D EFNA2 CD28 CD3G CACNG6 GNGT2 PDCD1 CSF3 DDIT4 BATF2 RASGRP1 PIK3R3 PRKCQ CD274 FOS COL9A3 PTPRR CD14 CACNA2D1 EGF AREG CHAD LCK TIRAP TNXB SGK2 DUSP2
